Paper: PMC10636040 (part 2 of 3)
Source: Rummagene, which extracts columns of genes from supplementary tables. Genes are given as human symbols even where the study used another organism, and not in the table's order.

Column: 41467_2023_42636_MOESM5_ESM.xlsx-summary_rectum-Fibroblast_gene_id
Caption: Methods. We detected 2,301 genes containing such isoform markers in 15 organs (Supplementary Dataset **S1**)  Supplementary Dataset 1
Genes (34): TCIRG1, LTBP4, SPTBN1, PBX3, SSPN, LSP1, ADD3, GSN, PCOLCE, MEST, MAPKAP1, CCDC80, RBFOX2, TSPAN4, TCEAL9, SCP2, HMGN2, DCN, MYL6B, TPM4, NFIA, ACP5, PAM, CDKN2A, CELF2, CALD1, IL6ST, FHL1, GUCY1A1, SLC29A1, FGF7, ACVRL1, CIMAP1B, HNRNPDL

Column: 41467_2023_42636_MOESM5_ESM.xlsx-summary_rectum-NK_T_cell_gene_id
Caption: Methods. We detected 2,301 genes containing such isoform markers in 15 organs (Supplementary Dataset **S1**)  Supplementary Dataset 1
Genes (19): SRRT, PRDM1, AKAP13, PPP2R5C, G3BP2, OXNAD1, LIMS1, SLA, ITGA4, CD53, RORA, PRKACB, CREM, TLE5, TTC39C, PDE4D, PIK3R1, FYN, PARP8

Column: 41467_2023_42636_MOESM5_ESM.xlsx-summary_skin-Endothelial_Cell_gene_id
Caption: Methods. We detected 2,301 genes containing such isoform markers in 15 organs (Supplementary Dataset **S1**)  Supplementary Dataset 1
Genes (25): IFI16, TGFBR2, IPO11, CAV1, HMGB1, GNAS, CRIP2, PTP4A3, MRTFB, MMRN2, EMCN, SLC44A2, SHISA5, BCL3, IL33, FIS1, TPM4, NCK1, LRRFIP1, IFI27, SOCS2, MGLL, PRXL2A, PRMT1, GPR146

Column: 41467_2023_42636_MOESM5_ESM.xlsx-summary_skin-Macrophage_cell_gene_id
Caption: Methods. We detected 2,301 genes containing such isoform markers in 15 organs (Supplementary Dataset **S1**)  Supplementary Dataset 1
Genes (22): PRDM1, ZBTB7B, RNASEK, OLFM2, CFLAR, CHD2, JMJD1C, LTC4S, MAZ, DUT, TANK, HLA-DPB1, IL1R1, ZNF331, SLC29A1, PTPRE, TNFAIP8, LSP1, CREB5, DDAH2, PTPN6, CYRIB

Column: 41467_2023_42636_MOESM5_ESM.xlsx-summary_skin-Melanocyte_gene_id
Caption: Methods. We detected 2,301 genes containing such isoform markers in 15 organs (Supplementary Dataset **S1**)  Supplementary Dataset 1
Genes (25): TRPM4, LSAMP, TFAP2A, SEPTIN9, LYST, ADGRG1, FXYD3, SLCO4A1, PDE4DIP, SLC3A2, PPFIBP2, ANKRD37, FAM13A, CCND3, CELF2, RAB27A, ZNF106, PMP22, HACL2, FDFT1, SPTBN1, PLEKHA5, CHCHD6, TTC3, COMT

Column: 41467_2023_42636_MOESM5_ESM.xlsx-summary_skin-Smooth_Muscle_Cell_gene_id
Caption: Methods. We detected 2,301 genes containing such isoform markers in 15 organs (Supplementary Dataset **S1**)  Supplementary Dataset 1
Genes (19): FXYD1, ARID5B, SNCG, TGFBI, SORBS3, CRIP1, DLC1, CALD1, NR4A1, NET1, MDK, PRRX1, BGN, PTK2, PLS3, DNAJB4, FHL1, SVIL, TPM1

Column: 41467_2023_42636_MOESM5_ESM.xlsx-summary_skin-Fibroblast_gene_id
Caption: Methods. We detected 2,301 genes containing such isoform markers in 15 organs (Supplementary Dataset **S1**)  Supplementary Dataset 1
Genes (24): RBMS1, PCOLCE, DNM1, LGALS1, TCF4, TMEM45A, LSP1, PDLIM2, CLEC11A, GSN, KAZN, COL6A2, FBLN1, MORF4L1, CDKN2C, CCDC80, NFIC, TMEM176A, CALD1, TCF12, FBLN5, ADD3, PAM, ACVRL1

Column: 41467_2023_42636_MOESM5_ESM.xlsx-summary_skin-Keratinocyte_gene_id
Caption: Methods. We detected 2,301 genes containing such isoform markers in 15 organs (Supplementary Dataset **S1**)  Supplementary Dataset 1
Genes (72): YBX1, POLR2H, UBE2E3, LTB4R2, LMO4, DDR1, SYT8, PDLIM2, MZT2B, ARL4A, PIK3C2G, EIF5A, C1orf122, CEBPG, TSEN34, TECR, DAAM1, ATP1B3, NFE2L2, RARG, DUSP14, ARL6IP6, AOPEP, PNRC2, COMT, TMEM134, FXYD3, SDCCAG8, LSP1, TMEM45A, GGNBP2, DST, CFAP68, ADK, TPM4, GPC1, TRIM29, MIB2, KRT17, SLC44A2, NCOA7, AK4, HSPB1, SERPINB2, OXR1, CD9, EIF4B, DALRD3, SET, TFAP2A, POLR1D, VGLL4, NME2, NDUFV2, GSTO2, SPINK5, MRPL51, CLTB, VSIG10L2, DMKN, OLFM2, HOPX, RTN4, TGIF1, GATA3, CAST, PPP1R16A, KLC3, PHYHD1, CENPP, RGS12, ALDOA

Column: 41467_2023_42636_MOESM5_ESM.xlsx-summary_small_intestine-Tuft_Cell_gene_id
Caption: Methods. We detected 2,301 genes containing such isoform markers in 15 organs (Supplementary Dataset **S1**)  Supplementary Dataset 1
Genes (9): ZNF292, CRIP1, AKAP9, PHF14, CHD9, PTPN6, PTPN18, GPRC5C, DST

Column: 41467_2023_42636_MOESM5_ESM.xlsx-summary_small_intestine-Absorptive_Cell_gene_id
Caption: Methods. We detected 2,301 genes containing such isoform markers in 15 organs (Supplementary Dataset **S1**)  Supplementary Dataset 1
Genes (25): SCP2, GSN, FNDC3A, TFF3, SLC37A1, ARID5B, POLR2H, MRPL18, ASAH1, CAST, KRT8, HSPB1, POR, C1orf21, SPATA13, FCGRT, PCGF5, ACSL5, AKAP13, GNAS, FRYL, RBPJ, MAP1LC3A, ACSS2, COMT

Column: 41467_2023_42636_MOESM5_ESM.xlsx-summary_small_intestine-Erythrocyte_gene_id
Caption: Methods. We detected 2,301 genes containing such isoform markers in 15 organs (Supplementary Dataset **S1**)  Supplementary Dataset 1
Genes (41): TMEM25, PLS1, ABHD6, GGT1, ACSL5, EPN1, MPST, CNDP2, SULT1B1, CES2, SLC3A2, CYSTM1, SLC67A1, RTN4, FIS1, PPP1R16A, CRACD, SIPA1L3, SFXN3, HNF4A, GPD1, MUC3A, PRR13, MOGAT2, AKAP9, COX6B1, ABCG5, AGPAT3, CAST, DGKA, POR, MSRA, NEDD4L, ESPN, ACADVL, POLD4, RPS6KA1, AMN, CDHR2, KLC4, GFER

Column: 41467_2023_42636_MOESM5_ESM.xlsx-summary_small_intestine-NK_T_cell_gene_id
Caption: Methods. We detected 2,301 genes containing such isoform markers in 15 organs (Supplementary Dataset **S1**)  Supplementary Dataset 1
Genes (48): SEPTIN9, TMSB4X, HNRNPDL, LIMS1, CYRIB, NCF1, STAG2, SSH2, CRIP1, MAGED2, STARD3NL, SIGIRR, MGAT1, MIER1, RPS6KA1, SRRT, PSD4, PTMA, OXNAD1, MSH3, YME1L1, CAST, NFKBIA, ARHGAP45, TMEM243, SRSF2, CFLAR, ARL4A, ATF7IP, AIF1, SCOC, AKAP13, SMARCA2, FYN, SCML4, JMJD1C, ZBTB38, DOCK8, TANK, UBE2D3, PPP2R5C, PRR5, PRDM1, PIK3R1, MBNL1, RNF138, EPC1, PCGF5

Column: 41467_2023_42636_MOESM5_ESM.xlsx-summary_spleen-B_cell_gene_id
Caption: Methods. We detected 2,301 genes containing such isoform markers in 15 organs (Supplementary Dataset **S1**)  Supplementary Dataset 1
Genes (9): ARHGAP25, FOXP1, SSH2, PDE4D, ATF7IP, TGIF1, CRIP1, JMJD1C, CD83

Column: 41467_2023_42636_MOESM5_ESM.xlsx-summary_spleen-Macrophage_cell_gene_id
Caption: Methods. We detected 2,301 genes containing such isoform markers in 15 organs (Supplementary Dataset **S1**)  Supplementary Dataset 1
Genes (5): CCL4L2, FCGRT, TNFAIP8, CD83, HSPB1

Column: 41467_2023_42636_MOESM5_ESM.xlsx-summary_spleen-Plasma_Cell_gene_id
Caption: Methods. We detected 2,301 genes containing such isoform markers in 15 organs (Supplementary Dataset **S1**)  Supplementary Dataset 1
Genes (107): CABIN1, PGAP2, ADAR, LMNB1, PIM1, COBLL1, PRR7, SSH2, SYK, ITGA4, TNPO1, CCM2, FAM107B, TRIM8, FKBP2, CASP8, OSBPL9, UNG, UGP2, CDC25B, ADK, ARID5B, TANK, ASXL1, GRK6, VMP1, PPP2R5C, RIC8A, CMC1, SCP2, HNRNPUL1, CNDP2, HNRNPDL, NDUFV2, KIF22, PRDM1, YWHAZ, PRR5, AFF1, TMEM243, RASSF1, POLR1D, LYAR, TNFAIP8, BAZ2A, SLC3A2, DGLUCY, MSL3, CXXC5, PTPN18, ANKRD37, OXNAD1, EPB41, SEC14L1, ATM, MDFIC, PTP4A3, STXBP2, KAT6B, TBC1D1, LDLRAP1, C19orf38, HDAC9, PURA, DUT, RCC1, LIMS1, TRANK1, ANKRD12, UBE2D3, GNAS, HIVEP1, MYL6B, ST6GAL1, CFLAR, RERE, MAGED2, ACYP2, SMARCA2, TACC3, IMPDH1, SRRT, MIA3, UBXN2A, NCF1, CYRIB, YME1L1, PCGF5, RNF167, MAGED1, TXNRD1, REST, EIF5A, MRPL18, CAST, COPS7B, MGAT1, DOCK8, SH3TC1, IKZF1, LENG8, SET, PTK2B, ALDOA, BRD2, SUCLA2, ELF2

Column: 41467_2023_42636_MOESM5_ESM.xlsx-summary_spleen-Monocyte_gene_id
Caption: Methods. We detected 2,301 genes containing such isoform markers in 15 organs (Supplementary Dataset **S1**)  Supplementary Dataset 1
Genes (5): STXBP2, CLEC12A, NUP214, LGALS1, C19orf38

Column: 41467_2023_42636_MOESM5_ESM.xlsx-summary_spleen-NK_T_cell_gene_id
Caption: Methods. We detected 2,301 genes containing such isoform markers in 15 organs (Supplementary Dataset **S1**)  Supplementary Dataset 1
Genes (28): TLE5, KLRG1, LYAR, LBH, PIK3R1, ZNF331, NOSIP, DENND2D, SH3KBP1, CREM, IL32, SLA, SAMD3, TTC39C, CCND3, OXNAD1, THEMIS, FYN, FOSL2, PTGER4, CMC1, TCF7, PDE4D, SSBP4, SIGIRR, PARP8, ARHGAP15, PRDM1

Column: 41467_2023_42636_MOESM5_ESM.xlsx-summary_stomach-B_cell_gene_id; 41467_2023_42636_MOESM5_ESM.xlsx-summary_stomach-B_cell_unsign_gene_id
Caption: Methods. We detected 2,301 genes containing such isoform markers in 15 organs (Supplementary Dataset **S1**)  Supplementary Dataset 1
Genes (24): BANK1, TNFAIP8, TCF4, ARHGAP25, CREM, ARL4A, MGAT5, FOXP1, CRIP1, ZNF331, TGIF1, PLEKHA2, RASGRP2, JMJD1C, SIPA1, RNF138, LSM7, SSH2, STK4, PTPN6, LPCAT1, SIDT1, SINHCAF, SEPTIN9

Column: 41467_2023_42636_MOESM5_ESM.xlsx-summary_stomach-Plasma_Cell_gene_id; 41467_2023_42636_MOESM5_ESM.xlsx-summary_stomach-Plasma_Cell_unsign_gene_id
Caption: Methods. We detected 2,301 genes containing such isoform markers in 15 organs (Supplementary Dataset **S1**)  Supplementary Dataset 1
Genes (77): CYTIP, KLF13, CAP1, ARID5B, NDUFAF6, SMARCB1, TMEM134, EIF5A, PRKRIP1, TPM4, TSEN34, RASSF1, NDUFV2, MAP3K8, ZNF580, TTC38, KIF22, PRR5, TM7SF2, SEC14L1, FKBP2, STARD3NL, FCGRT, NFE2L2, PTK2B, UBXN2A, FUT8, LMO4, NFKB2, YME1L1, CAST, CFLAR, TOR1AIP1, MDM2, ACYP2, NFKBIA, CXXC5, EHMT1, PTPN6, IQGAP2, TP53I13, TNFAIP8, OSBPL9, EEF1A1, MDFIC, STARD7, EPSTI1, HSPB1, AFF1, CDK14, ATXN2L, MAGED1, PRDM1, CIMAP1B, SLC3A2, EIF4B, FNDC3A, HM13, SEPTIN2, MAGED2, HNRNPUL1, NME2, POLR1D, HDAC9, TRABD, CHD9, ATG5, VMP1, LIMS1, ARHGAP25, BAZ2A, CDV3, TBXAS1, PCGF5, SEMA4D, GGNBP2, ZBTB38

Column: 41467_2023_42636_MOESM5_ESM.xlsx-summary_stomach-Epithelial_Cell_gene_id; 41467_2023_42636_MOESM5_ESM.xlsx-summary_stomach-Epithelial_Cell_unsign_gene_id
Caption: Methods. We detected 2,301 genes containing such isoform markers in 15 organs (Supplementary Dataset **S1**)  Supplementary Dataset 1
Genes (22): CHD9, TXNRD1, TMEM134, SPATA13, PTPN18, VMP1, GSN, UGP2, NCOA7, FRYL, ARL4A, TNRC6B, HOOK2, NFE2L2, FNDC3A, PPP1R16A, NFIC, CAST, LENG8, AKAP13, PURA, CCDC88B

Column: 41467_2023_42636_MOESM5_ESM.xlsx-summary_stomach-NK_T_cell_gene_id; 41467_2023_42636_MOESM5_ESM.xlsx-summary_stomach-NK_T_cell_unsign_gene_id
Caption: Methods. We detected 2,301 genes containing such isoform markers in 15 organs (Supplementary Dataset **S1**)  Supplementary Dataset 1
Genes (65): KLRG1, CCL20, MBNL1, AKAP13, IQGAP2, CAP1, STARD3NL, LIMS1, RASSF1, MIER1, PABIR3, PTGER4, PRR5, TNFAIP3, PDE4D, UNC13D, ATF7IP, CRIP1, SET, GGA1, CDC42SE2, RNF166, FAM107B, PARP8, SIGIRR, CYRIB, KCNAB2, ARHGAP15, ARHGAP25, RSRP1, PTPN4, EPC1, CAST, G3BP2, ARHGDIB, VAV3, LDLRAD4, STK17B, CASP8, IKZF1, OXNAD1, RNF167, USP36, ITGA4, TMSB4X, CREM, AIF1, SH3KBP1, SRRT, KLRD1, FAM110A, LYAR, SSBP4, NCOA7, RABGAP1L, MSH3, MED15, ARHGEF1, SMARCA2, PRKACB, PIK3R1, DENND2D, HSPB1, TLE5, SPATA13

Column: 41467_2023_42636_MOESM5_ESM.xlsx-summary_trachea-Unnamed_4
Caption: Methods. We detected 2,301 genes containing such isoform markers in 15 organs (Supplementary Dataset **S1**)  Supplementary Dataset 1
Genes (6): MMRN2, C1orf54, ECE1, LMO2, IFI16, HIPK3

Column: 41467_2023_42636_MOESM5_ESM.xlsx-summary_trachea-Unnamed_8
Caption: Methods. We detected 2,301 genes containing such isoform markers in 15 organs (Supplementary Dataset **S1**)  Supplementary Dataset 1
Genes (6): CELF2, PRRX1, IL15RA, KAZN, LEPR, HSD11B1

Column: 41467_2023_42636_MOESM5_ESM.xlsx-summary_trachea-Unnamed_10
Caption: Methods. We detected 2,301 genes containing such isoform markers in 15 organs (Supplementary Dataset **S1**)  Supplementary Dataset 1
Genes (24): NHSL3, IFT25, ARHGEF16, TCF7L2, C1orf122, LMO4, LRRC8D, SLC60A1, CAPRIN1, PRXL2A, ADK, ESRRA, CAPN1, SLC3A2, EHF, SYT8, GJB3, HNRNPU, S100A6, SDCCAG8, KIAA1217, VAV3, DHRS3, EML3

Column: 41467_2023_42636_MOESM10_ESM.xlsx-shared_significant_gene-Dataset_S6_Genes_with_TSS-shift_in_all_three_time_points_or_just_a_certain_development_time_point
Caption: which are widely significantly differential in all three time points (Fig. 6D, Supplementary Dataset **S6)**  Supplementary Dataset 6
Genes (142): LOC112694756, ACLY, SLC43A2, CSK, SCYL1, ATF7IP, SLC3A2, MYL6B, SLC16A3, ARID4A, ZNRF1, RAC2, EPC1, OXR1, HTATSF1, MBOAT7, DGCR8, TADA3, ST3GAL1, SPNS3, ALYREF, LRRC28, ATP2C1, SGK3, RSRP1, CUL9, P2RX5, ALDH5A1, SPINT2, CCNDBP1, GNB2, LMO7, MSH3, RAPGEF6, PRXL2B, TMEM143, ATRIP, PIK3R1, FBRS, BSCL2, DGKZ, MKNK2, CASP8, NDRG1, MTHFS, STAT3, FAM216A, TRIM8, NARF, CREM, BROX, MAZ, DENND2D, TANK, UNG, DCTN4, RELCH, LMNA, PPP2R5C, TLE5, PRDM4, DPP4, INPP1, PHF8, BFSP2, RUFY1, VANGL1, PRR5, PTPRM, TACC3, SLC25A42, ING3, GLRX5, TYMP, ZNF580, UBALD2, MAGED2, UGP2, DZIP3, KDM2A, CCDC90B, HSPE1, PCDH9, RPTOR, IMPDH1, SRSF5, EFNA3, NET1, ADK, DCAF11, ABHD3, CCND3, STAG2, NACA, NFIC, RFTN1, SPATA13, TNFRSF4, RCC1, KRIT1, ZFYVE19, SIGIRR, HTRA2, TBC1D1, RASA4B, TSEN34, FOXP1, INPP4B, ANKRD37, RABGAP1L, ETV5, BAZ2A, BCL2L11, ABCA7, ACSF3, TGIF1, CMTM3, LDLR, COA1, HOOK2, SNUPN, LRIG1, LIMS1, CYTH4, LAIR2, CHMP7, COPS7B, FHIT, NAA35, MEST, DLEU7, NOSIP, ASH2L, TCEAL9, LAIR1, RTN4, SAMD3, TOM1, TSC2, SETD9, PACS1, FRMD4A

Column: 41467_2023_42636_MOESM10_ESM.xlsx-shared_significant_gene-Unnamed_1
Caption: which are widely significantly differential in all three time points (Fig. 6D, Supplementary Dataset **S6)**  Supplementary Dataset 6
Genes (141): MBOAT7, TACC3, PCDH9, HTATSF1, ING3, NARF, MAZ, RCC1, LMO7, RAC2, ARID4A, FBRS, ATP2C1, DENND2D, ATF7IP, VANGL1, UGP2, MEST, NDRG1, FAM216A, SNUPN, FRMD4A, TLE5, ANKRD37, MKNK2, LIMS1, TCEAL9, STAT3, LDLR, SPINT2, BAZ2A, FOXP1, SLC43A2, RTN4, SGK3, ASH2L, STAG2, P2RX5, SCYL1, RPTOR, TMEM143, RELCH, ZNF580, INPP4B, PRXL2B, MAGED2, TBC1D1, CMTM3, ABCA7, ETV5, RASA4B, HSPE1, TRIM8, TADA3, EPC1, SLC16A3, CCDC90B, NACA, RAPGEF6, CASP8, SPNS3, SLC25A42, MSH3, NET1, LRIG1, RABGAP1L, ST3GAL1, TANK, PTPRM, LRRC28, ADK, ALYREF, UBALD2, BFSP2, BSCL2, DGKZ, ALDH5A1, BROX, LAIR1, FHIT, LMNA, KDM2A, NFIC, PPP2R5C, BCL2L11, CREM, DGCR8, TSEN34, NOSIP, SLC3A2, CCNDBP1, DLEU7, TGIF1, ZFYVE19, TOM1, SETD9, GLRX5, CUL9, HOOK2, MYL6B, CHMP7, UNG, RSRP1, TNFRSF4, ABHD3, EFNA3, ATRIP, NAA35, ZNRF1, SIGIRR, COA1, IMPDH1, CSK, KRIT1, CYTH4, GNB2, SAMD3, COPS7B, SPATA13, PHF8, PIK3R1, SRSF5, DZIP3, DPP4, PRR5, RUFY1, INPP1, PRDM4, PACS1, DCAF11, RFTN1, ACLY, CCND3, TYMP, LAIR2, DCTN4, TSC2, HTRA2, OXR1, MTHFS, ACSF3

Column: 41467_2023_42636_MOESM10_ESM.xlsx-w11_w12_specific-gene_id; 41467_2023_42636_MOESM10_ESM.xlsx-w11_w12_specific-gene_name
Caption: which are widely significantly differential in all three time points (Fig. 6D, Supplementary Dataset **S6)**  Supplementary Dataset 6
Genes (32): REEP5, LGALS8, GNG2, CCDC33, FAM13A, STXBP1, BRD10, APOL3, BUD31, ATP1B1, TMEM106A, PRORP, ACADM, NPW, MX2, CIAO3, CFTR, SLC37A3, SDCCAG8, ALDOA, SREBF2, FAM3B, FCHO1, PXN, ADD3, PPP1R3E, MDFIC, ENO3, BAZ2B, PSPH, BLK, ST6GAL1

Column: 41467_2023_42636_MOESM10_ESM.xlsx-w11_m30_specific-gene_id; 41467_2023_42636_MOESM10_ESM.xlsx-w11_m30_specific-gene_name
Caption: which are widely significantly differential in all three time points (Fig. 6D, Supplementary Dataset **S6)**  Supplementary Dataset 6
Genes (136): SPON2, ADAMTS17, PTK2B, CAMTA2, OARD1, RARG, FAM217B, ACO1, RUNDC1, ERCC1, MBD6, ATE1, CD244, JAK2, DHPS, XIAP, CD1E, CORO7, ATP2A1, CISD1, SUSD4, NFKBIA, SNAP47, CAPRIN1, POLR2A, CDK8, SNAP23, TMUB1, TTC14, TCAIM, LIN54, TP53I13, NUP153, INTS8, DNAAF5, CKAP2, HAGHL, SCAF11, FXYD5, PPAN, TMEM102, AFG2B, SCAMP3, LSM2, ARHGEF1, NFATC3, PDIK1L, SRSF11, APC, DDHD1, MAP1LC3B, FAM222B, PTGES2, SORL1, MLX, MYOM2, ALKBH5, RASGRP2, DIS3L2, IWS1, UTY, NFKBIL1, YWHAZ, RRBP1, FKBP11, SLFN12, PARL, AXIN2, GPR137, ZC3H14, GTPBP1, SLA, CLK1, MDM2, ARK2N, BCAS3, RAB34, MDC1, COQ6, HSPD1, PRPF40B, FADS2, NCOA4, STX10, COPB1, MTIF3, IGFBP5, RNH1, ZNF384, CHEK1, SH2B1, KMT5C, KDM6B, PRMT7, PKP4, LYPLA1, INTS10, TNPO3, FOCAD, GMFG, APBB1, DOCK8, TOP1MT, DNAJB4, CRKL, GRAMD2B, KDM8, NDUFV3, DENND10, ZNF846, WARS1, TRIM39, SLC18A2, ASH1L, LTBP4, TRNT1, MON2, GRK4, CKB, CDC27, TEX264, MEF2A, UQCC6, HMGB2, SNU13, TSPYL2, TRRAP, CAMKK2, FAIM, DIAPH3, MAX, SOCS7, ILK, C12orf42, RBM14, KDM4C

Column: 41467_2023_42636_MOESM10_ESM.xlsx-w12_m30_specific-gene_id
Caption: which are widely significantly differential in all three time points (Fig. 6D, Supplementary Dataset **S6)**  Supplementary Dataset 6
Genes (199): PLEKHG1, ATOSA, PPIG, TTLL3, ZNF43, NT5E, BLOC1S6, TNFRSF25, GRAMD1B, VAMP8, RANGRF, TRIM41, RRAGB, MRPL40, ARHGAP25, DDB2, SPECC1, DPY19L3, NAP1L1, UNC45A, PPT2, POLR2M, RGS12, FAM120A, RPL7L1, RAB30, BSG, MXI1, TARBP2, AFF1, STK35, DIP2A, NSFL1C, KDM4B, TSC22D1, CAMK2D, G3BP1, ST3GAL2, ATM, PLCB1, NAA60, TGFBR2, PDE6B, FAM228B, TMEM170A, RHOH, SRRT, ZNF518A, STK16, SET, HSPA8, LNPEP, TTLL5, CLCN3, EFHC1, KIAA1671, DARS2, SLC25A45, INF2, RNF220, SULT1A1, MAPKAPK3, NSMAF, PPP1CB, FCGRT, MED11, EPS8L2, AMPD3, TECR, CCDC144A, CDC42SE2, METTL8, DDX11, LRRC8D, VGLL4, EFCAB5, PPP1R18, FAM171A1, GGA1, NEXN, CISD2, ZFP90, SAC3D1, VEZT, PRICKLE1, SCFD1, SLC50A1, CHD4, PRDM1, MAPRE2, PCNT, TPM4, OCEL1, NOS3, MACIR, TTI2, USP39, PTBP3, SLC30A7, AEBP2, BIN2, AKAP13, CEP128, ARFGAP1, CPNE2, MRPS30, PDE4D, PDCD10, AKAP12, FGD3, SYNGAP1, GSK3B, LDLRAD4, CEP57, SRCAP, APBB1IP, MSH5, KDM4A, ING2, RNF167, GPHRA, G3BP2, DPH3, TESPA1, SH3BP2, LTBP3, CRADD, TRPT1, NEIL1, HHAT, TJP2, FARS2, CLN6, ZNF736, CACYBP, CUL4A, ST6GALNAC6, RBM22, ZBTB35, FNTB, CLASRP, GTF3C5, ARID1B, TXNDC12, TP53I11, IGBP1, SYCE1L, HSCB, XRCC1, TRIM13, TNFAIP3, TNFSF13B, DCAF17, EMILIN2, HEXIM2, NXT2, TBL1X, ADAR, GATM, FKBP2, LRRC8A, GRAMD4, METTL17, RASA1, C1orf54, RBPJ, RCE1, SZRD1, MMRN1, REST, RIPOR1, HDAC7, BCL11A, SLC29A1, IRF9, RUBCN, MICB, CHD3, MAPK7, ZNF276, FGGY, AHR, PCSK5, RPL23, JADE2, CACUL1, ITPKB, EML2, FAS, E2F3, PDXK, TNK2, REPIN1, S1PR1, ZNF143, LEF1, CYB5D2, ZC3HAV1, IRF8

Column: 41467_2023_42636_MOESM10_ESM.xlsx-w12_m30_specific-gene_name
Caption: which are widely significantly differential in all three time points (Fig. 6D, Supplementary Dataset **S6)**  Supplementary Dataset 6
Genes (200): TECR, FARS2, NSMAF, GSK3B, CEP57, TNFAIP3, RBM22, ADAR, DARS2, RASA1, NEXN, ZNF276, TTLL5, G3BP2, VGLL4, MXI1, ST3GAL2, SAC3D1, SRCAP, ARFGAP1, LTBP3, ZNF43, S1PR1, REST, USP39, ZBTB35, DDB2, NXT2, FGD3, PTBP3, UNC45A, RNF167, SOD2, NEIL1, EMILIN2, DCAF17, BLOC1S6, MRPS30, CDC42SE2, CISD2, FKBP2, SULT1A1, REPIN1, SLC29A1, TARBP2, HSPA8, RIPOR1, PDE6B, AHR, NAA60, FAM228B, PPIG, RPL23, NOS3, TPM4, HEXIM2, E2F3, GTF3C5, ARHGAP25, OCEL1, PRDM1, SET, SLC30A7, METTL8, FGGY, SRRT, DPY19L3, CLCN3, PDE4D, BCL11A, VEZT, MSH5, RGS12, GATM, ATOSA, PPP1R18, MAPRE2, RNF220, ZFP90, TTLL3, PPT2, TNFSF13B, MRPL40, TNFRSF25, TJP2, CUL4A, CPNE2, FCGRT, KDM4A, SH3BP2, BSG, SLC25A45, G3BP1, SYNGAP1, CACUL1, KDM4B, MAPKAPK3, PDXK, GGA1, SYCE1L, MED11, PLCB1, EFHC1, FAS, ZNF518A, TNK2, NSFL1C, KIAA1671, JADE2, CHD3, SLC50A1, RUBCN, IRF8, HDAC7, PLEKHG1, DIP2A, TP53I11, AKAP12, LEF1, CEP128, TRIM13, LNPEP, DPH3, ZC3HAV1, NT5E, TSC22D1, MAPK7, ITPKB, ZNF143, TXNDC12, TGFBR2, ING2, POLR2M, PPP1CB, APBB1IP, RCE1, SPECC1, RHOH, METTL17, MACIR, RPL7L1, GRAMD1B, GPHRA, CCDC144A, LRRC8A, TRIM41, ST6GALNAC6, AEBP2, AMPD3, HSCB, MICB, TRPT1, PCNT, AKAP13, TBL1X, BIN2, EPS8L2, SZRD1, SCFD1, LDLRAD4, CLN6, PDCD10, CHD4, STK35, RANGRF, RBPJ, XRCC1, FAM171A1, IGBP1, TESPA1, STK16, DDX11, CLASRP, HHAT, IRF9, PRICKLE1, ATM, C1orf54, MMRN1, LRRC8D, TMEM170A, FNTB, FAM120A, CAMK2D, RRAGB, TTI2, INF2, PCSK5, CRADD, ZNF736, GRAMD4, EML2, EFCAB5, AFF1, RAB30, CYB5D2, VAMP8, CACYBP, ARID1B, NAP1L1

Column: 41467_2023_42636_MOESM11_ESM.xlsx-Sheet_name_1-Unnamed_1
Caption: for TSS1 upregulation first and 50 for TSS1 downregulation first; Fig. 6D, Supplementary Dataset **S7**  Supplementary Dataset 7
Genes (29): ATRIP, CSK, SLC3A2, RASA4B, COA1, PTPRM, BROX, DZIP3, SPATA13, LMO7, MAZ, ZNRF1, GNB2, HTATSF1, TACC3, FHIT, PRXL2B, PPP2R5C, RAC2, CREM, UNG, TLE5, RPTOR, UBALD2, CUL9, SPNS3, INPP1, ST3GAL1, LRIG1

Column: 41467_2023_42636_MOESM11_ESM.xlsx-Sheet_name_1-Unnamed_2
Caption: for TSS1 upregulation first and 50 for TSS1 downregulation first; Fig. 6D, Supplementary Dataset **S7**  Supplementary Dataset 7
Genes (21): SGK3, CCND3, SNUPN, PACS1, MAGED2, ALDH5A1, TRIM8, FRMD4A, MYL6B, EFNA3, DGKZ, ALYREF, LRRC28, ACLY, SLC43A2, SAMD3, RCC1, DLEU7, MKNK2, EPC1, KDM2A

Column: 41467_2023_42636_MOESM11_ESM.xlsx-Sheet_name_1-Unnamed_3
Caption: for TSS1 upregulation first and 50 for TSS1 downregulation first; Fig. 6D, Supplementary Dataset **S7**  Supplementary Dataset 7
Genes (50): BCL2L11, ABCA7, LAIR2, NARF, RABGAP1L, FOXP1, ZNF580, FBRS, NET1, NDRG1, DGCR8, TSEN34, FAM216A, TADA3, BSCL2, GLRX5, SETD9, RTN4, ATF7IP, CMTM3, SLC16A3, MTHFS, ING3, HTRA2, P2RX5, DCAF11, DCTN4, ACSF3, OXR1, ABHD3, DENND2D, RUFY1, HOOK2, TCEAL9, CCDC90B, CCNDBP1, INPP4B, ANKRD37, RAPGEF6, ASH2L, MSH3, LDLR, MEST, TSC2, TMEM143, LAIR1, LIMS1, TGIF1, BAZ2A, ZFYVE19

Column: 41467_2023_42636_MOESM8_ESM.csv--Dataset_S4_The_binding_frequencies_of_human_TF_from_JASPAR_database_with_normal_and_tumor_cells_preferred_TSS
Caption: more frequent in normal and tumor preferred TSSs, respectively (FDR < 0.01; Supplementary Dataset **S4)**  Supplementary Dataset 4
Genes (249): NR2C2, NHLH1, ZIC1, RORB, TCF12, MYOD1, ATF3, EBF1, IRF4, TFEB, FOXD2, RELB, PLAGL2, KLF13, USF2, ZNF701, MYB, BHLHE41, ZNF343, ZNF417, SP5, ETV1, EGR3, NFIX, MYOG, ZNF740, ASCL1, ZNF148, RFX1, ETV7, SNAI3, MYC, MAZ, NKX2-8, ETV3, RFX4, TFAP2A, STAT1, ZNF93, IKZF1, KLF4, NR1I2, CREB3L4, RFX2, RFX5, CTCF, FERD3L, CREM, NR2F1, GLI3, HNF4G, ZFP14, ZNF460, ZKSCAN5, PKNOX1, NR1D1, HSF1, RFX7, ZNF454, E2F8, EGR1, SP4, GABPA, TCF7L2, GLIS2, KLF2, HNF4A, TRPS1, RBPJ, HNF1A, SPI1, ZBTB7A, NFKB1, ERG, TCFL5, HINFP, PATZ1, ZNF610, NRF1, EGR4, NHLH2, ETS2, EBF3, SPIC, NFIB, TCF3, NKX2-5, FOXD3, FOS, PBX2, FIGLA, REL, ZKSCAN3, ZNF24, PLAG1, TFAP2B, JUND, SP1, ZBTB7B, ZNF140, ZBTB6, JDP2, NR5A1, KLF7, TFE3, ATF7, HNF1B, GATA4, SNAI1, ZEB1, PAX5, ZNF281, FEV, ZNF549, KLF10, KLF14, SP9, KLF11, TBX15, SP8, GLI2, NFYA, SP2, THRB, YY1, FOSL2, STAT3, ZNF384, ZNF816, ELK4, KLF9, RXRG, OSR2, NR2C1, TFAP2E, IRF2, ZFP42, MYCN, MZF1, VEZF1, INSM1, THRA, REST, RXRB, IRF3, ZNF669, SP3, ZNF708, KLF6, ZIC5, TFEC, ZNF76, CTCFL, ZNF684, ZNF768, ELF1, ELF3, SOX10, ZBTB14, ZIC4, BHLHE22, SPDEF, THAP11, KLF15, SMAD2, ZFP57, MLXIPL, ZNF707, E2F6, OTX2, SNAI2, ZBED2, KLF16, ZNF574, CREB1, NEUROD1, ZNF189, TBXT, FLI1, ZNF320, ZNF528, JUNB, ZSCAN4, HIF1A, RREB1, NR1D2, ZNF530, RFX3, PBX3, NR1H4, ZBTB7C, HES1, ZNF257, ELF2, ELK3, EGR2, ZNF449, YY2, TFDP1, SCRT1, EHF, ETS1, PRDM9, ZIC3, ELK1, KLF12, ETV4, TFAP2C, TEAD2, ZBTB33, ELF4, ZBTB26, NFYB, NFYC, FOXK1, IRF1, ETV5, ZNF135, NR2F2, KLF5, THAP1, ZBTB12, ERF, ZNF331, ZNF16, TF, ELF5, ETV6, NKX2-3, GLIS3, KLF17, ZNF263, SPIB, ZNF682, RARA, KLF3, HSF4, HSF2, PPARD, ZIM3, SCRT2, FOXF2, NEUROG2, ZNF692, ZNF341, TCF4, TEAD4, HIC2, KLF1

Column: 41467_2023_42636_MOESM9_ESM.xlsx-11w_Vs_12w_Tcell-Dataset_S5_Genes_with_TSS_shift_across_time_points_at_the_single_cell_level_respectively_between_W11_vs_W12_W11_vs_M30_and_W12_vs_M30
Caption: 11-week vs 30-month and 12-week vs 30-month (FDR < 0.01; Fig. 6C, Supplementary Dataset **S5)**  Supplementary Dataset 5
Genes (374): ZNRF1, GRAP2, PRR5, LIMK2, RCC1, RUFY1, NARF, STARD3NL, TADA3, BSCL2, PACS1, LGALS8, ALDH5A1, SDCCAG8, CCDC57, TCEAL9, NUDT6, UPF3A, FOXP1, GPANK1, KRIT1, ARHGDIB, EPAS1, SEC23B, IPO4, TP53INP2, TLE5, RIPOR2, TBC1D10C, SPINT2, ACTG1, CDKAL1, MKRN3, PSPH, PPP1R3E, GNB2, DCAF11, WDR27, PPP2R5C, KLF13, ST6GAL1, ERLIN2, MSH3, ITGAE, TP53, ASH2L, CDC25B, TMEM91, NFIC, STXBP1, FAM174C, EPC1, PGGHG, PIK3CD, MAEA, NUDT4, REEP5, UNG, LHPP, ARID4A, MEST, GABPA, RABGAP1L, UGP2, LZTFL1, ATP2C1, RFESD, WIPF1, RTN4, TACC3, LRIG1, FLT3LG, ZNF580, DGLUCY, APOL3, RORA, CYRIB, PDLIM2, TRIM2, NPW, RHBDD1, FCHO1, STAG3, METTL25B, ZDBF2, RNF166, EXOC3, NET1, PAWR, FOXP3, ABCA7, EXTL2, PLCXD1, DENND2D, RAC2, WDR44, DLEU7, SLC25A37, TRANK1, ENO3, UPRT, P2RX5, FBRS, BUD31, TGIF1, PFKFB3, CSK, RCCD1, HTATSF1, BZW1, CTNNBL1, LDLR, RBCK1, CENPT, TSHR, PRKCZ, DZIP3, SLC3A2, TSC2, QSOX1, LCOR, ING3, PEX5, PXN, SCML4, ANXA2R, KCNAB2, PHF8, GSE1, MYL6B, BAZ2B, COA1, SAMD3, SNUPN, SLC43A2, NUDT1, ATRIP, DGKZ, MTHFS, ARMCX3, TSEN34, ALYREF, CCDC90B, ERCC6L2, MAST4, GLRX5, SLC16A3, CCND3, PHF12, CDR2, HTRA2, RBMS1, PARVB, MFSD12, GPR146, CEP63, TOM1, TDP1, NAA35, BRD10, COQ7, SETD9, MYL12A, KDM2A, THEMIS, DCTN4, ACLY, SLC39A9, CIAO3, CUL9, MVB12B, DPP4, CEPT1, BLK, FHIT, PKN1, TMEM42, TBC1D1, CYTH4, DHX30, INPP1, TNFRSF4, LARP7, CHMP7, LIMS1, CALM2, STAT6, EIF4A2, ATP1B1, GLUL, ATXN2L, ARPC4, COL9A3, ALDOA, SRSF5, LCK, HDLBP, GALT, SLC43A1, PIGP, NDRG1, ZNF394, SPATA13, BFSP2, PEX14, CDADC1, CFLAR, DGCR8, ACADM, SREBF2, TANK, RPTOR, TMEM106A, ADGRG1, GPRC5C, SYTL3, SHISA5, MFGE8, AP3S1, UBE2E1, SUCLA2, DHRS4L2, RELCH, PCDH9, LLGL2, INPP4B, FRMD4A, ATP5PF, KDM3A, ZNF584, FAM13A, RNF44, STAG2, CHST11, MGRN1, BTN3A2, ATF7IP, LAIR1, ABHD3, NFE2L2, ARID5B, TYMP, ADD3, ARHGEF7, FAM111A, LBH, SMG6, BCL2L11, ST3GAL1, MTSS1, VANGL1, FMC1, OXR1, FAM3B, TAF8, SCYL1, CREM, HSPE1, ADK, LPP, CERT1, HLA-B, CASP8, SPAST, CCDC33, PIGW, LMO7, USP20, MDFIC, TCEA2, RAE1, SEPTIN2, STAT5A, BROX, CENPO, CRIPT, TIAL1, FLOT1, NOSIP, MOSPD3, ANKRD37, YIPF6, SMC4, MZT2B, RSRP1, PRKACB, STAT3, NIP7, TMEM63B, RASA4B, ATRAID, GPR137C, CCDC66, LMNA, PLEKHA5, ZMYM3, PRORP, GPC3, SMAD2, S100A4, CACNB3, MAZ, PNPO, SIGIRR, EEIG1, GNG2, LOC112694756, IPO11, UBC, RFTN1, BAZ2A, IFTAP, TMEM143, MAGED2, SPNS3, EPB41L5, BTN2A1, SLC37A3, ENOSF1, TOR1AIP1, PAM, C4orf33, CCNDBP1, SLC25A42, C5orf24, STIM1, CAND1, RAPGEF6, FARP1, NACA, PTPRM, IMPDH1, APTX, RERE, ETV5, HK1, UMODL1, FAM156A, ARMC5, GABARAP, CFTR, PRDM4, LRRC28, MRPS34, COPS7B, ALG1L2, ZFYVE19, WBP1L, MKNK2, FAM216A, TNFAIP8, PPP3CC, ZP1, PRXL2B, IKZF4, MBOAT7, LAIR2, ACSF3, MX2, PIK3R1, EFNA3, RPS25, SGK3, TRIM8, PLXDC1, GCHFR, WDR37, CENPS, CMTM3, DIXDC1, UBALD2, LIMS2, HOOK2, CASP7
